Source: Rummagene, which extracts columns of genes from supplementary tables. Genes are given as human symbols even where the study used another organism, and not in the table's order.

Genes (18): CCNC, CNOT1, EPAS1, GYS1, LRPPRC, NCKAP1, NDUFA10, NDUFA11, NDUFC1, NDUFS1, NDUFS2, NUBPL, OXSM, PPM1F, RPN1, SLC3A2, SLC7A11, ZNF484
Column: DataSheet_3.xlsx-Table_S2-Table_S2_The_name_list_of_disulfidptosis_regulators
Caption: in the study. The detailed clinical characteristics of all LUAD patients is listed in **Supplementary Table 1**  Click here for additional data file

Genes (7): ABCC2, CPS1, INSL4, KRT6A, KYNU, NEIL3, SFTPC
Column: DataSheet_3.xlsx-Table_S4-Table_S4_The_primer_sequences_of_the_genes
Caption: in the study. The detailed clinical characteristics of all LUAD patients is listed in **Supplementary Table 1**  Click here for additional data file

Genes (38): ABCC2, ADH1B, AKR1B10, AQP1, CA12, CABYR, CPS1, CYP24A1, CYP4F11, CYP4F3, DUSP4, FGA, FGB, FGG, G6PD, GCLC, GCLM, GPX2, HGD, HHIPL2, INHA, INSL4, KRT6A, KYNU, MUC5B, NEIL3, NQO1, NR0B1, PIGR, S100P, SCGB1A1, SERPINB5, SFTPC, SLC34A2, SLC7A11, TFF1, TXNRD1, UCHL1
Column: DataSheet_3.xlsx-Table_S6-Table_S6_The_Genes_of_each_model
Caption: in the study. The detailed clinical characteristics of all LUAD patients is listed in **Supplementary Table 1**  Click here for additional data file

Genes (352): ABCC2, ACP5, ACSL3, ACSL4, ADA, ADAMTS12, ALB, ALOX12B, ALYREF, AMPD1, ANGPTL4, ANLN, APOL1, ARRB1, ASCL2, ASPM, ATG4A, AURKA, BAK1, BCAM, BCKDHB, BIRC3, BIRC5, BLK, BTK, C1QL1, CANT1, CAPNS1, CAT, CAV1, CAVIN2, CCDC81, CCL20, CCL21, CCL26, CCNA2, CCNB1, CCNB2, CCR2, CCR6, CCR7, CCT2, CD160, CD19, CD1E, CD40LG, CD47, CD52, CD69, CD80, CD99, CDCA8, CDKN3, CENPE, CENPI, CHEK2, CHRNA6, CIRBP, CISD1, CLDN6, CLEC12B, CLEC7A, CLIC6, CNR2, COL1A1, COL4A1, COL5A2, CP, CPA3, CPS1, CR2, CSMD3, CTSD, CTSL, CX3CR1, CXCL13, CXCL2, CYBB, CYCS, CYP17A1, CYP4B1, DAPK2, DARS2, DCN, DDIT4, DDX24, DERL3, DKK1, DLGAP5, DNAH12, DNAJC5B, DPT, DRAM1, DUSP1, DUSP26, E2F7, ECT2, EGFR, EIF2AK3, ENTPD2, EPCAM, EPYC, ERCC8, EREG, ERO1A, F2, FABP5, FADD, FBN2, FCER2, FCRL1, FCRLA, FDCSP, FGF2, FGFR1, FGFR3, FKBP5, FOS, FSCN1, FTO, FZD4, GANC, GAPDH, GDPD2, GH1, GIMAP6, GNAI3, GNPNAT1, GPC3, GPI, GPR31, GPR37, GPX3, GPX4, GRIA1, GSS, H2AX, HAS2, HCFC2, HCLS1, HGF, HLA-DOB, HLA-DPA1, HLA-DQA1, HMGA2, HMMR, HNRNPA2B1, HNRNPC, HNRNPK, HOXA13, HRH1, IGF1R, IGF2BP1, IGF2BP2, IGF2BP3, IGFBP3, IL15RA, IL16, IL1A, IL1B, IL33, IL3RA, IL6, IL7R, ITGA2, ITGA5, ITGA6, ITGAD, ITGAL, ITGB1, ITPKB, JAG1, JAM2, KIF14, KIF20A, KLRB1, KRT20, KRT6A, KRT8, KRT81, KSR1, LAMC1, LAMP1, LAMP3, LARP6, LIF, LIFR, LILRB1, LOXL2, LRIG1, LRRK2, LTA, LTB, LY75, MAGEH1, MAGEL2, MAPT, MBTPS2, MCM2, METTL3, MIF, MMP14, MMP7, MS4A1, MS4A7, NANOS1, NBN, NCBP1, NCBP2, NCBP2L, NELL2, NEMP2, NFE2L3, NKD1, NLRC4, NLRP1, NME1, NME4, NMI, NMUR1, NOD1, NOP2, NPAS2, NR3C2, NSUN4, NSUN7, NUPR1, OSBPL5, P2RX1, P2RY13, P4HA1, PARP1, PCDH7, PCSK9, PEBP1, PFKP, PGD, PGM5, PHGR1, PIK3CG, PITX3, PKHD1L1, PKM, PLCB2, PLEK2, PLEKHB1, PLK1, PLK2, PLOD2, PMEPA1, POLA2, POSTN, PPP2R2B, PRC1, PRKACA, PRKCE, PRKDC, PSEN1, PTGES, PTPRH, PTTG1, RAB26, RAB27B, RACGAP1, RAD51AP1, RAD54L, RASGEF1B, RFC5, RHOV, RIMS2, RRM2, RTL1, S100A10, S100A16, SACK1A, SAT2, SCG2, SCGB3A1, SCN4A, SEMA3A, SEMA3C, SEMA4B, SERPINA1, SERPIND1, SERPINH1, SFTPB, SFTPC, SFTPD, SHC3, SLC11A2, SLC15A2, SLC16A13, SLC24A4, SLC25A34, SLC26A11, SLC2A1, SLC46A3, SLC6A17, SLC7A5, SMUG1, SNRPE, SPDL1, SPHK1, SPN, SPOCK1, SSRP1, ST13, STIL, STX3, SYT10, SYT13, SYT2, TERT, TFDP1, TGFBI, TIMP1, TK1, TMEM171, TNFRSF11A, TNFRSF13B, TNFRSF13C, TNFRSF19, TNFRSF1A, TNFRSF6B, TNFSF13, TNFSF14, TOMM40, TOP2A, TRDMT1, TRIB3, TRIM2, TRIM58, TRIM6, TRPA1, TUBA4A, TXNRD1, TYMS, UBE2C, UCN2, UNC5D, UQCC5, VCAN, VDAC2, WDR3, WDR4, WFDC2, WNT3A, YWHAZ, ZC3H12C, ZC3H12D, ZNF322, ZNF677
Column: DataSheet_3.xlsx-Table_S7-Unnamed_1
Caption: in the study. The detailed clinical characteristics of all LUAD patients is listed in **Supplementary Table 1**  Click here for additional data file

Paper: PMC10548142
